Source: Rummagene, which extracts columns of genes from supplementary tables. Genes are given as human symbols even where the study used another organism, and not in the table's order.

Genes (50): ACOT11, ADARB2, ADCY8, ALCAM, B3GLCT, COBLL1, CPNE8, DENND2A, DLC1, DNER, DSCAML1, EEPD1, EPHA3, EPHA6, FNBP1L, FRAS1, FRMD3, GAREM1, HDAC9, INTS6L, ITGA9, ITGB8, KIF13A, LAMA3, MYO1B, NCALD, NDST4, NRG1, NRP2, PDZD2, PKNOX2, PLAGL1, PRKG2, PTCHD4, PTPRT, PTPRZ1, RSPO2, RUNX1T1, SCN1A, SEMA5B, SLC38A11, SLC4A4, SORL1, SPHKAP, TMEM132D, TMEM65, TOX3, UNC5D, VAV3, VWC2
Column: 41421_2022_506_MOESM8_ESM.xlsx-Weighted_genes-Unnamed_109
Caption: and VGLL3 neuronal cell types were highly conserved in mammals (Fig. 4d; Supplementary Fig. **S7**)  Supplementary Table S7

Genes (50): AIG1, ARHGAP10, ARHGEF28, BMPR1B, BRINP3, CADPS2, CCBE1, CCDC85A, CDH4, CDH7, CDH8, CTNNA3, DAB1, DCDC2C, DIAPH2, DNM3, DOK6, EDIL3, ENTREP2, FAM110B, FHOD3, GALNT13, GALNTL6, GRIK4, GRIP1, GRM1, L3MBTL4, LGR5, LRRTM3, MATN2, MEIS2, MEPE, NFIB, NPFFR2, NTM, NYAP2, PAM, PARD3, PARP8, PLXDC2, PTGER3, RAB27B, SHISA9, SOX5, SPHKAP, ST6GAL2, TENM3, TIAM1, TMEM132C, TRPC4
Column: 41421_2022_506_MOESM8_ESM.xlsx-Weighted_genes-Unnamed_110
Caption: and VGLL3 neuronal cell types were highly conserved in mammals (Fig. 4d; Supplementary Fig. **S7**)  Supplementary Table S7

Genes (50): ADGRV1, APOE, CDH18, CNTN5, DOCK4, DPP10, DTNA, ERBB4, FBXL7, FLT1, GFAP, GLIS3, GPC5, GRID2, IL1RAPL1, ITPR2, KCNQ5, LMO3, LRP1B, LSAMP, MAML2, NCAM2, NDRG2, NECAB1, NFIA, NPAS3, NRXN3, NTM, NTRK2, PDE4D, PDK4, PDLIM5, PLCB1, PLP1, PREX2, PTPRD, PTPRK, RALYL, RIMS2, ROBO1, ROBO2, S100B, SLC1A3, SLC7A11, SOX5, SPARCL1, TRPM3, TXNIP, VIM, ZBTB20
Column: 41421_2022_506_MOESM8_ESM.xlsx-Weighted_genes-Unnamed_111
Caption: and VGLL3 neuronal cell types were highly conserved in mammals (Fig. 4d; Supplementary Fig. **S7**)  Supplementary Table S7

Genes (50): ADAMTS3, ADCY8, ARAP2, ASXL3, BACH2, CCDC146, CDKL5, CLSTN2, COL25A1, CRIM1, CUX1, EPB41, EPHA6, ERBB4, FAM110B, GABRG2, IL1RAPL2, ITPR1, KCNH7, KCNN2, KCNT2, KCTD1, KCTD8, LCORL, LMO3, LUZP2, MAN2A1, MGAT5, MGST1, PACRG, PCDH17, PIP4K2A, PLXNA4, PTGER3, PTPN13, RAB27B, RFX3, RGS6, RIT2, RNLS, ROBO1, SLC24A4, SLC4A4, SLC9A9, SPOCK3, ST6GALNAC3, TG, TMEM117, TRPM3, ZFHX3
Column: 41421_2022_506_MOESM8_ESM.xlsx-Weighted_genes-Unnamed_112
Caption: and VGLL3 neuronal cell types were highly conserved in mammals (Fig. 4d; Supplementary Fig. **S7**)  Supplementary Table S7

Genes (50): ADAMTS3, ANO3, BMPR1B, BRINP3, CDH13, CDH9, CHRM3, COL4A2, DAB1, DGKG, DISC1, EPB41L2, EPHA6, FAT4, FHIP1A, GDA, GULP1, HS6ST3, ITPR1, KCNH7, KCNK13, KCNN2, KCTD8, LIN7A, NETO1, NFIB, NKAIN2, NYAP2, OLFM3, OPRM1, OSBPL10, PALMD, PARD3, PID1, PTGER3, PTPN13, RCAN2, RFX3, SEMA3D, SEZ6L, SLC12A8, SLC4A4, SNTG1, SOX5, SPATS2L, SPHKAP, TBC1D1, TENM3, TMEM132D, ZEB1
Column: 41421_2022_506_MOESM8_ESM.xlsx-Weighted_genes-Unnamed_113
Caption: and VGLL3 neuronal cell types were highly conserved in mammals (Fig. 4d; Supplementary Fig. **S7**)  Supplementary Table S7

Genes (50): ABLIM1, ANO3, ARHGAP6, ASIC2, BACE2, CACNA1E, CALN1, CBLN2, CCBE1, CDH12, CDH13, DGKG, DNM3, DPP10, DSCAML1, EFNA5, ENTREP2, GPRIN3, GRIK3, GRIK4, ITPR1, KCTD16, KHDRBS2, MEF2C, MYRIP, NECAB1, NFIA, NFIB, NKAIN2, PCDH17, PCSK5, PLXDC2, PRKCB, PRKG1, PTPRT, RPS6KA2, RUNX1T1, SATB2, SCN1A, SHISA9, SLC35F1, SLC35F3, SLIT3, SNTG1, SOX5, SRRM4, SYN3, TENM2, TENM3, XYLT1
Column: 41421_2022_506_MOESM8_ESM.xlsx-Weighted_genes-Unnamed_114
Caption: and VGLL3 neuronal cell types were highly conserved in mammals (Fig. 4d; Supplementary Fig. **S7**)  Supplementary Table S7

Genes (50): ADAMTSL1, ADAMTSL3, ATP10A, CADPS2, CDH20, CPNE4, CUX1, CUX2, DACH1, DLC1, DNM3, DSCAML1, EEPD1, EPHA7, FRAS1, FRMD3, FUT9, GABRB2, GPC5, GRM1, HS3ST4, KLF12, LRFN5, LTBP1, LUZP2, MLIP, MYO10, MYO1B, NDST3, NHS, NTM, PCSK5, PDE3B, PDE4B, PTPRZ1, RGS12, SEMA6D, SETBP1, SHISA6, SLC9A9, SORCS3, SOX5, SPOCK3, SRGAP1, ST6GALNAC5, STARD13, TLE4, TTN, ZEB2, ZFHX3
Column: 41421_2022_506_MOESM8_ESM.xlsx-Weighted_genes-Unnamed_115
Caption: and VGLL3 neuronal cell types were highly conserved in mammals (Fig. 4d; Supplementary Fig. **S7**)  Supplementary Table S7

Genes (50): ADAMTSL1, ADCY2, AFF2, ANO4, ARAP2, ATP10A, BRINP3, CADPS2, CCDC146, CHRM3, CPNE4, CUX1, DLC1, EPHA5, EPHA7, FCHSD2, FHIP1A, FMN1, FREM1, GAB1, GABRG3, GLRA2, GNB4, GPC5, GRIP1, HS3ST4, IGSF21, IL1RAPL1, KCND2, LINGO2, LMO4, LRRN1, LSAMP, LUZP2, NFIB, NKAIN3, OLFM3, PCSK5, PDZRN4, PLCL1, PLXNA4, PRKG1, RGS12, SATB2, SLC35F1, ST6GAL2, TMEM132D, TRHDE, UNC5C, UTRN
Column: 41421_2022_506_MOESM8_ESM.xlsx-Weighted_genes-Unnamed_116
Caption: and VGLL3 neuronal cell types were highly conserved in mammals (Fig. 4d; Supplementary Fig. **S7**)  Supplementary Table S7

Genes (50): ALCAM, ANO4, CACNA1A, CAMK4, CDH7, CSMD2, DAB1, DGKB, DIAPH2, DPP10, DSCAM, EDIL3, ELMO1, ETV1, GALNTL6, GPC5, GRIK3, GRIP1, GRM8, IL1RAPL1, KIRREL3, LSAMP, MEIS2, NCKAP5, NDST3, NELL1, NFIB, NKAIN2, NPFFR2, NRG1, NTM, NTNG1, PAM, PDE10A, PDE4B, PEX5L, PTCHD4, PTPRD, ROBO1, ROBO2, RUNX1T1, SEMA5A, SLC24A3, SLIT3, SOX5, TENM1, THRB, TIAM1, UNC5C, XKR4
Column: 41421_2022_506_MOESM8_ESM.xlsx-Weighted_genes-Unnamed_117
Caption: and VGLL3 neuronal cell types were highly conserved in mammals (Fig. 4d; Supplementary Fig. **S7**)  Supplementary Table S7

Genes (50): CADPS2, CALN1, CDH8, CEP112, CLMN, DAB1, DPP10, EPHA5, EPHA6, FAM135B, FAM163A, FCHSD2, GALNTL6, GPR158, GRID2, GRIP1, GRM7, HS3ST4, HS6ST3, KCNAB1, KCNC2, KIRREL3, LARGE1, LRP1B, MYRIP, NCAM2, NDST3, NFIA, NFIB, NKAIN2, PCDH7, PDE1A, PDGFC, PRKG1, PTPRD, RIMS2, RYR3, SEZ6L, SLC35F1, SLIT3, SOX5, SPOCK1, ST6GALNAC5, TENM2, TENM3, TLL1, UNC13C, UNC5C, XYLT1, ZFPM2
Column: 41421_2022_506_MOESM8_ESM.xlsx-Weighted_genes-Unnamed_118
Caption: and VGLL3 neuronal cell types were highly conserved in mammals (Fig. 4d; Supplementary Fig. **S7**)  Supplementary Table S7

Genes (50): ADCY2, CDH9, CHRM2, CLSTN2, COL5A2, CPNE4, DCC, DLC1, DPP10, EDIL3, ELAVL4, EPHA5, EPHA6, FAT3, FIGN, FLRT2, GNA14, GRM8, ITGA9, KCNN2, KCNQ5, KCTD8, KLHL1, LDB2, MYRIP, NKAIN3, NPFFR2, NRG1, NRXN3, PEX5L, PPFIBP1, PRKCB, PTPRQ, RPS6KA2, SAMD3, SEMA3E, SGCZ, SNED1, SOX5, SPOCK3, STAC, STXBP6, TCERG1L, THRB, TLE4, TLL1, TRMT9B, TRPC5, ZEB2, ZFPM2
Column: 41421_2022_506_MOESM8_ESM.xlsx-Weighted_genes-Unnamed_119
Caption: and VGLL3 neuronal cell types were highly conserved in mammals (Fig. 4d; Supplementary Fig. **S7**)  Supplementary Table S7

Genes (50): CLSTN2, CNTN4, CNTN5, COL19A1, COL26A1, DTNA, EPB41L2, EPHA5, FAT3, FRAS1, FSTL4, GABRB2, GALNTL6, GRIN2A, GRM1, GRM7, HECW1, IL1RAPL1, ITPR1, KCND2, KCNH7, KCNQ5, LINGO2, LRP1B, LSAMP, NCALD, NCAM2, NKAIN2, NRG1, NRXN3, PDE1C, PDE4B, PDE4D, PDZD2, PEX5L, PLCB1, PRKG1, PTPRD, PTPRZ1, RALYL, RGS6, RGS7, SCN1A, SGCD, TENM2, THSD4, TMEM117, TRPM3, TSPAN5, ZFPM2
Column: 41421_2022_506_MOESM8_ESM.xlsx-Weighted_genes-Unnamed_120
Caption: and VGLL3 neuronal cell types were highly conserved in mammals (Fig. 4d; Supplementary Fig. **S7**)  Supplementary Table S7

Genes (50): ARAP2, ARL15, CDH18, CDH9, COL26A1, DTNA, EDIL3, FAM110B, FAM13A, FSTL4, GMDS, GREB1L, GRID2, GRM1, GUCY1A1, IL1RAPL1, ITGA9, KCNH7, KCNQ5, KCTD16, KIRREL3, LMO3, MATN2, MGST1, MMP16, MPP7, NFIA, NRXN3, NWD2, PCDH7, PDE4D, PDGFC, PDZD2, PPARG, PRKD1, PTPRD, PTPRK, RFC3, RGS6, RGS7, RPS6KA2, SEMA5B, SGCZ, SLC16A10, SLC35F3, SV2B, SYN3, TENM4, TRPM3, ZFPM2
Column: 41421_2022_506_MOESM8_ESM.xlsx-Weighted_genes-Unnamed_121
Caption: and VGLL3 neuronal cell types were highly conserved in mammals (Fig. 4d; Supplementary Fig. **S7**)  Supplementary Table S7

Genes (50): ARHGAP6, BRINP3, CACNA1E, CALN1, CDH13, CDH18, CDH9, CHRM3, CNTN4, CNTN5, DAB1, DGKB, DGKG, DOCK10, DSCAM, EPHA6, FRMD5, GRIK4, HS6ST3, KCNC2, KCTD16, KIRREL3, NCAM2, NETO1, NFIB, PAM, PLXDC2, PRKCA, PTPRD, PTPRK, PTPRO, RASGRF2, RGS6, RGS7, RIMS2, ROBO1, RORA, SAMD3, SEMA3D, SFMBT2, SLIT2, SLIT3, SYN3, TENM1, TENM2, TENM3, TIAM1, TOX3, UNC5D, XKR4
Column: 41421_2022_506_MOESM8_ESM.xlsx-Weighted_genes-Unnamed_122
Caption: and VGLL3 neuronal cell types were highly conserved in mammals (Fig. 4d; Supplementary Fig. **S7**)  Supplementary Table S7

Genes (50): ADAMTS3, ADARB2, AKAP13, ALCAM, ARHGAP6, B3GLCT, BCL11A, CBLN2, CDH12, CDH20, CDH7, CDH9, CDHR3, CHRM3, DGKG, EPHA6, FLRT2, GALR1, GHR, HDAC9, HHAT, IGSF21, ITGB8, KCNQ5, MEIS2, MLIP, NCALD, NDST3, NDST4, NELL1, NFIB, NRSN1, PCSK5, PDE4B, PHACTR2, PTPRT, SEMA3C, SEMA3D, SEMA5A, SH3RF2, SLC24A2, SLIT2, SNED1, SOX5, TENM3, TMTC1, TOX3, TRPS1, TSHZ3, UNC5D
Column: 41421_2022_506_MOESM8_ESM.xlsx-Weighted_genes-Unnamed_123
Caption: and VGLL3 neuronal cell types were highly conserved in mammals (Fig. 4d; Supplementary Fig. **S7**)  Supplementary Table S7

Genes (50): ADAMTS16, AFF1, AFF2, AKAP13, ARHGAP10, CDH13, CDHR3, CLSTN2, DACH1, DCSTAMP, DISC1, DOCK10, ESR1, FOXO1, GALNTL6, GLRA2, GNAL, GPC6, GPRIN3, HGF, HTR2A, KCNC2, KLF12, NELL1, NKAIN3, OSBPL10, PALMD, PARD3, PCDH15, PDE1C, PPP1R1C, PRKG1, PTPN13, PTPRZ1, RERG, RSPO2, SLC24A4, SLC4A4, SLC7A14, SRRM4, SYNPR, TBC1D4, THSD4, THSD7A, TRPC5, TRPM3, TSHZ2, UNC13C, UTRN, ZBTB20
Column: 41421_2022_506_MOESM8_ESM.xlsx-Weighted_genes-Unnamed_124
Caption: and VGLL3 neuronal cell types were highly conserved in mammals (Fig. 4d; Supplementary Fig. **S7**)  Supplementary Table S7

Genes (50): ABLIM1, ADAMTS19, ADAMTSL1, AKAP13, ALCAM, AMOTL1, ARHGAP6, ASIC2, BARD1, BRINP2, BRINP3, CDH13, CHRM5, DGKG, EPHA7, ETV6, FAT4, FREM1, FUT9, GAB1, GHR, GRIK3, GRIN3A, IGSF21, INPP4B, KCNIP1, KCNQ5, LTBP1, MLIP, PAM, PCSK5, PDZRN3, PDZRN4, POU6F2, PRKCB, RASGEF1C, RYR3, SATB2, SEL1L3, SEMA3C, SLC35F1, SLIT2, SNTG2, SVEP1, TMEM132D, TNS3, UNC5D, UTRN, VWC2L, ZEB1
Column: 41421_2022_506_MOESM8_ESM.xlsx-Weighted_genes-Unnamed_125
Caption: and VGLL3 neuronal cell types were highly conserved in mammals (Fig. 4d; Supplementary Fig. **S7**)  Supplementary Table S7

Genes (50): ADAMTS3, ADAMTSL1, ADCY2, ARHGAP18, ASIC2, CADPS2, CDH9, CLMP, COL25A1, CPNE4, CPNE8, DLC1, ELAVL2, FAM13A, FCHSD2, FLRT2, FMN1, GABRG3, GNAL, GRIN3A, IL1RAPL2, KCNAB1, KCNK2, KCNN2, KCTD8, LMO4, MYO16, MYRIP, NDST3, NKAIN2, NKAIN3, NPFFR2, OPRM1, PARD3, PDE10A, PDE1C, PRKCB, PRSS12, PTGER3, PTPRQ, RBMS1, SFMBT2, ST6GAL2, ST8SIA6, STAC, SYNDIG1, TMEM163, TRMT9B, TRPC6, TRPM3
Column: 41421_2022_506_MOESM8_ESM.xlsx-Weighted_genes-Unnamed_126
Caption: and VGLL3 neuronal cell types were highly conserved in mammals (Fig. 4d; Supplementary Fig. **S7**)  Supplementary Table S7

Genes (50): ANO3, BICC1, BRINP3, CDH11, CDH12, CLSTN2, COBLL1, CPNE4, CPNE8, CUX2, EPB41L4A, EPHA3, EPHA6, FIGN, GLRA2, GNAL, GPC6, GULP1, HTR2A, INTS6L, KCNC2, KCNH5, KLF12, NCALD, NECTIN3, NELL1, OLFM3, PDE1C, PDZD2, PPP1R1C, PRKG1, PTH2R, PTPRZ1, RERG, RGS6, RSPO2, SCN1A, SLC35F1, SLC38A11, SLC4A4, SPARCL1, ST6GALNAC3, SYNPR, THSD4, THSD7A, TRPC5, UNC13C, UNC5D, VWC2, ZBTB20
Column: 41421_2022_506_MOESM8_ESM.xlsx-Weighted_genes-Unnamed_127
Caption: and VGLL3 neuronal cell types were highly conserved in mammals (Fig. 4d; Supplementary Fig. **S7**)  Supplementary Table S7

Genes (46): CALCRL, CDH12, CHRM3, CNR1, CNTN3, DCDC2C, DRD2, DSCAM, EBF1, ERBB4, FHOD3, FOXP2, FRMD4B, GALNT18, GPC5, GRIK3, GUCY1A1, HS3ST4, HS6ST3, LIMCH1, LINGO2, MGAT4C, MME, NRG3, NTM, NTRK3, PARD3B, PDE4B, PENK, PLD5, PRKD1, PTPRM, RASGRF2, RELN, SEMA5A, SLC24A4, SNCA, SORCS3, SYNPR, TAC1, TENM1, TNR, TRPM3, UNC5D, UST, ZFHX4
Column: 41421_2022_506_MOESM6_ESM.xlsx-DRD2_clusters-DEGs_of_two_DRD2_clusters_in_integrated_inhibitory_neuronal_datasets_related_to_Fig_3; 41421_2022_506_MOESM6_ESM.xlsx-DRD2_clusters-Unnamed_8
Caption: five times higher in the primate amygdala than in the mouse amygdala (Supplementary Fig. **S5**)  Supplementary Table S5

Genes (50): ADAM23, AFF2, AK5, ARHGAP26, ARL15, CACNB2, CAMK1D, CCNH, CDH18, CDH2, CDH4, CHSY3, CNTN5, CSMD1, DIAPH2, DOCK4, EPB41L3, FAM135B, FSTL5, GABRG3, GPR158, HDAC9, IGSF11, INPP4B, KCNJ6, KHDRBS2, LMO3, LRFN5, LRRC4C, NAALADL2, NCAM2, NKAIN3, NPAS2, NTRK3, NYAP2, PDZD2, PLCB1, PLD5, PRR16, PTPRR, QTMAN, RBFOX3, RGS12, ROBO2, RORA, RPS6KA2, SGCD, SGK1, TMEFF2, ZBTB20
Column: 41421_2022_506_MOESM7_ESM.xlsx-Weighted_genes-Unnamed_1
Caption: similar cellular expression patterns in similar cell types were identified across species (Supplementary Fig. **S6**)  Supplementary Table S6

Genes (50): ADCY8, ARL4C, ATP2B1, BRINP2, CALB1, CDK6, CMTM8, CNTN4, CRB1, DPH6, EML5, ENTPD3, ETV6, FAM135B, GAB2, GHR, IGF1, KCNIP1, KHDRBS3, KLHL32, LIN7A, MAF, MPPED1, MYRFL, MYRIP, NETO1, NETO2, NHS, NR6A1, NTN4, NXPH2, OSBPL3, PCDH19, PDZRN3, PPARGC1A, PPFIBP1, RAB27B, RAB3IP, RBMS1, RBMS3, RSPO3, SHC3, ST8SIA4, TBC1D4, THSD7A, TMEM132D, TOX2, UBASH3B, UTRN, VSNL1
Column: 41421_2022_506_MOESM7_ESM.xlsx-Weighted_genes-Unnamed_2
Caption: similar cellular expression patterns in similar cell types were identified across species (Supplementary Fig. **S6**)  Supplementary Table S6

Genes (50): AGAP1, ARHGAP26, ATRNL1, CDH18, CDH8, CELF2, CNTN4, CNTNAP2, CSMD1, DAB1, DMD, DSCAM, DTNA, EFNA5, ERBB4, FOCAD, GALNT13, GALNTL6, GRID2, GRIP1, GRM7, KCNIP4, LRP1B, LRRC4C, LRRTM4, NCAM2, NEGR1, NKAIN2, NRG3, OPCML, OXR1, PCDH7, PCDH9, PDE4D, PHACTR1, PLCB1, PTPRD, RALYL, RBFOX1, ROBO1, ROBO2, RORA, RYR2, SNTG1, SYNPR, TCF12, TENM2, TMEFF2, XKR4, ZBTB20
Column: 41421_2022_506_MOESM7_ESM.xlsx-Weighted_genes-Unnamed_3
Caption: similar cellular expression patterns in similar cell types were identified across species (Supplementary Fig. **S6**)  Supplementary Table S6

Genes (50): ACTN2, ANO4, ARHGAP6, CACHD1, CACNA2D1, CARMIL1, CHRM3, CHRM5, CNTN3, CRIM1, CTBP2, DGKG, DNAH8, EML6, EPB41, FSTL4, GAD1, GPC5, IL1RAP, KCNH1, LAMA3, LHFPL3, NDST3, NIN, NOS1, OPRM1, OTOF, PACRG, PCBP3, PCDH7, PRKCB, PRKG2, PTK2B, RASSF8, SAMD3, SAMD5, SGCZ, SGK1, SH3D19, SHISA6, ST6GALNAC5, ST8SIA6, SV2B, SYNJ2, TENM3, THRB, TMEM132D, TMTC1, VSNL1, ZFPM2
Column: 41421_2022_506_MOESM7_ESM.xlsx-Weighted_genes-Unnamed_4
Caption: similar cellular expression patterns in similar cell types were identified across species (Supplementary Fig. **S6**)  Supplementary Table S6

Genes (50): ARAP2, ARPP21, CACNA2D3, CALN1, CAMK4, CNKSR2, CSMD1, DCC, DGKB, DGKH, DPP6, EPHA6, FAT3, FRMPD4, GNAL, GRID2, GRM5, GRM8, HS6ST3, HTR2C, ITPR1, KCNQ5, KIRREL3, LARGE1, LDB2, LDLRAD4, LHFPL3, MEIS2, NDST3, OPCML, PDE4D, PDZD2, PHACTR1, PLCB1, PTPRD, RALYL, RAPGEF5, RBFOX1, ROBO1, ROBO2, RORA, RYR2, RYR3, SGCZ, SLC24A2, SLC8A1, SNTG1, SORBS2, SV2C, TENM2
Column: 41421_2022_506_MOESM7_ESM.xlsx-Weighted_genes-Unnamed_5
Caption: similar cellular expression patterns in similar cell types were identified across species (Supplementary Fig. **S6**)  Supplementary Table S6

Genes (50): AK5, ARHGAP26, CACNB2, CALN1, COBL, CRIM1, DOCK10, DOCK4, DPH6, DSCAM, FRMD5, FUT9, GABRA2, GALNT13, GALNT17, GARNL3, KCNIP4, KCTD1, KLHL32, LIMCH1, LRRTM3, MAGI3, MAML3, MCTP1, MSI2, MYRIP, NEGR1, NFIA, NR3C2, OSBPL6, PARD3, PCDH9, PEX5L, PLCB4, PRKCB, RORA, RYR2, SLC6A1, SLIT2, SMARCA2, SPARCL1, SRGAP1, SYN3, TBC1D4, THSD7A, TMEFF2, TMEM132B, TMEM232, TMEM65, ZEB1
Column: 41421_2022_506_MOESM7_ESM.xlsx-Weighted_genes-Unnamed_6
Caption: similar cellular expression patterns in similar cell types were identified across species (Supplementary Fig. **S6**)  Supplementary Table S6

Genes (50): ADARB2, ADCY2, ALK, CCDC85A, CDH4, CDHR3, CHRM3, CNR1, CXCL14, DDR2, DSCAM, ENOX1, FUT9, GABRG3, GALNTL6, GREB1L, GRIK1, GRIN2A, HS3ST5, IL1RAPL2, KCNJ3, KCNQ5, KIRREL3, LINGO2, MAML3, MYO16, NCALD, NFIB, NTM, NXPH1, PBX1, PDE1A, PDE4B, PLD5, PRR16, RALYL, RELN, ROR1, SDK2, SEMA6D, SEZ6L, SGCD, SHISA6, SHISA9, SLC35F4, SLC8A1, SLIT3, SORCS3, TCF4, WLS
Column: 41421_2022_506_MOESM7_ESM.xlsx-Weighted_genes-Unnamed_7
Caption: similar cellular expression patterns in similar cell types were identified across species (Supplementary Fig. **S6**)  Supplementary Table S6

Genes (50): ABTB3, ADGRL2, ARHGAP26, ARHGAP28, ARL15, ASTN2, ATRNL1, BACH2, CLSTN2, DLGAP2, DNER, ENTPD3, EPHA5, EPHB1, EXT1, FAM135B, FARP1, FOCAD, GABBR2, GABRG3, GAD1, GALNT18, GARNL3, GPR158, GRK3, IGSF11, LRFN2, MAPK4, MCTP1, MPDZ, MSI2, NEGR1, NTRK3, PAM, PARD3, PBX1, PCBP3, PDE10A, QTMAN, SH3D19, SHC3, SHISA9, SLC35F4, SLCO3A1, SRRM4, ST8SIA5, TRIM9, UBASH3B, ZBTB16, ZDHHC14
Column: 41421_2022_506_MOESM7_ESM.xlsx-Weighted_genes-Unnamed_8
Caption: similar cellular expression patterns in similar cell types were identified across species (Supplementary Fig. **S6**)  Supplementary Table S6

Genes (50): ADCY2, AK5, ALCAM, ARHGAP6, ASIC2, ATP2B4, BMPER, CALN1, CAMK1D, CARMIL1, CHL1, CPE, CPNE4, DACH2, DCC, DGKH, DPYD, ENOX1, FAM110B, FAM135B, FHOD3, FNDC3B, FOXO1, FRAS1, GALNT13, GREB1L, GRIA4, GRM1, GRM8, GUCY1A2, KCNJ6, KLF12, KLHL2, MYO16, NELL2, NKAIN3, PCDH15, PCED1B, PDE10A, PLXDC2, PPM1E, PRKAG2, RFC3, SEMA5A, SPHKAP, SPON1, SUMF1, TMEFF2, USP25, XYLT1
Column: 41421_2022_506_MOESM7_ESM.xlsx-Weighted_genes-Unnamed_9
Caption: similar cellular expression patterns in similar cell types were identified across species (Supplementary Fig. **S6**)  Supplementary Table S6

Genes (50): ADAMTS19, ADAMTS3, ASIC2, CACHD1, CALB1, CAMKMT, CCDC88C, CDH11, CDH4, CDH6, CDHR3, CDK6, CFAP54, CHST15, DACH1, DLC1, EFNA5, ENTPD3, FOXO1, FRMD4B, GPR149, GRM1, GRM3, GSG1L, HS3ST5, KCTD8, KLHL13, MAPK4, MME, MPPED2, NETO2, NRG3, ONECUT2, OTOF, PBX3, PTPRT, RARB, RBM20, RBMS1, RIT2, SAMD5, SGK1, SPOCK1, SRGAP1, THRB, TLE4, TPD52L1, UTRN, VAV3, ZFPM2
Column: 41421_2022_506_MOESM7_ESM.xlsx-Weighted_genes-Unnamed_10
Caption: similar cellular expression patterns in similar cell types were identified across species (Supplementary Fig. **S6**)  Supplementary Table S6

Genes (50): ADAM23, AK5, ARNT2, ATRNL1, BTBD9, CAMKMT, CCNH, CDH4, CNTNAP2, CRADD, CSMD1, CTNNA3, DLG1, DPP6, DTNA, EDIL3, ELMO1, ENOX1, EXT1, FRMPD4, GALNT17, GALNTL6, GRIP1, KCNAB1, LARGE1, LDLRAD4, LIMCH1, LRP1B, LRRTM3, MMP16, NAALADL2, NCAM2, NEGR1, NR3C2, OXR1, PCDH9, PDE4D, PEX5L, PLCG2, RPS6KA2, RYR2, SETBP1, SLC6A1, SORBS2, SPAG16, SUMF1, TCF12, TMEFF2, WWOX, ZDHHC14
Column: 41421_2022_506_MOESM7_ESM.xlsx-Weighted_genes-Unnamed_11
Caption: similar cellular expression patterns in similar cell types were identified across species (Supplementary Fig. **S6**)  Supplementary Table S6

Genes (50): ADARB2, ADGRL2, ARHGAP31, ASTN2, ATRNL1, B3GLCT, CACNA2D1, CCDC85A, DCC, DIAPH2, DSCAM, EGFR, EPHA3, EYA4, FBXL7, FLRT2, GOLIM4, GRIK1, GRIN3A, HLF, IL1RAP, ITGB5, KIT, LIN7A, LUZP2, LYPD6, MYRIP, NFIX, NKAIN3, NRG1, NTM, NTNG1, NXPH2, OSBPL3, PID1, PIP5K1B, PKNOX2, PKP2, PMEPA1, PRELID2, PTCHD4, SPHKAP, SV2C, TACR1, THSD7A, THSD7B, TOX, TOX2, TOX3, UNC13C
Column: 41421_2022_506_MOESM7_ESM.xlsx-Weighted_genes-Unnamed_12
Caption: similar cellular expression patterns in similar cell types were identified across species (Supplementary Fig. **S6**)  Supplementary Table S6

Genes (50): AGAP1, ARHGAP26, ARL15, ARNT2, ATP2B1, CDH8, CELF2, CNTN3, CRB1, CRIM1, DCC, DGKH, DLG1, DLGAP2, DMD, DOCK10, DPP10, DSCAM, EDIL3, EPHA7, EXT1, GABRA1, KCNH7, KCTD1, KHDRBS2, KLHL13, KLHL32, MAST4, NEGR1, NIN, NR3C2, NR6A1, NRG3, PARM1, PCDH7, PDE3B, PIP5K1B, PLCL1, PTPRR, QTMAN, RASGRF2, SNCA, SOX5, TENM2, TIAM1, TNIK, TRIM9, TRPM3, XKR4, ZFHX3
Column: 41421_2022_506_MOESM7_ESM.xlsx-Weighted_genes-Unnamed_13
Caption: similar cellular expression patterns in similar cell types were identified across species (Supplementary Fig. **S6**)  Supplementary Table S6

Genes (50): ADAM23, AGAP1, ARHGAP26, ATRNL1, BTBD9, CDH18, CHL1, DGKI, DLG1, DSCAM, DTNA, ENTREP2, EPB41L2, FHIT, FMNL2, FRMD5, GPR158, GRID2, GRIP1, GRK3, KCNH7, LDB2, LIN7A, LRFN5, LRRC4C, NCAM2, NEGR1, NKAIN2, NR6A1, NRG3, NTM, OSBPL6, PBX1, PCDH7, PRKCB, PRKD1, PTPRM, ROBO2, RORA, RYR2, SAMD5, SASH1, SGCZ, SHISA9, SLC35F4, SPOCK3, TENM3, TMEM132B, TMTC1, XKR4
Column: 41421_2022_506_MOESM7_ESM.xlsx-Weighted_genes-Unnamed_14
Caption: similar cellular expression patterns in similar cell types were identified across species (Supplementary Fig. **S6**)  Supplementary Table S6

Genes (50): ADAM23, AGAP1, ARHGAP26, ASAP1, ASTN2, BRINP1, CNTN5, CSMD2, EML5, ESRRG, EXT1, FAM110B, GABBR2, GPR158, KCNH1, KHDRBS3, LIMCH1, LMO7, MBNL2, NEGR1, NETO2, NPAS2, NR6A1, OSBPL6, PACRG, PCDH7, PDE10A, PLXNA4, PPM1E, PRKCA, PTPN13, PTPRO, RBFOX3, RCAN2, RNF150, RPS6KA2, RYR2, SEMA6D, SETBP1, SLC24A3, SORCS2, SUSD4, TENM1, TENM3, TMTC1, UBASH3B, WWOX, XKR4, ZDHHC14, ZSWIM6
Column: 41421_2022_506_MOESM7_ESM.xlsx-Weighted_genes-Unnamed_15
Caption: similar cellular expression patterns in similar cell types were identified across species (Supplementary Fig. **S6**)  Supplementary Table S6

Genes (50): ADAM23, AGAP1, ARHGAP26, ASTN2, BTBD9, CAMK4, CDH2, CDH9, CDK14, CELF2, CNTN5, COL25A1, CPE, CTNNA3, DGKI, DOK6, DPP6, DTNA, EML5, EPHB1, ESRRG, FLRT2, FNDC3B, FUT9, GRID2, GRIP1, GRM5, KCTD16, LARGE1, LDLRAD4, LRFN5, LRRTM4, MAML3, MMP16, NKAIN3, PCDH9, PDE4D, PHACTR1, PTPRM, PTPRO, RNF150, ROBO2, SCN1A, SLC8A1, SNTG1, SORBS2, TRPM3, WWOX, ZBTB20, ZEB1
Column: 41421_2022_506_MOESM7_ESM.xlsx-Weighted_genes-Unnamed_16
Caption: similar cellular expression patterns in similar cell types were identified across species (Supplementary Fig. **S6**)  Supplementary Table S6

Genes (50): ADAM12, ADRA1A, ARHGAP18, ARHGAP42, CALB1, CDH12, CDH2, CDH20, CNTN3, COL12A1, COL4A2, CPNE8, EPHA3, FSTL4, GFRA1, GRIN3A, GUCY1A1, GULP1, HS3ST4, HS6ST3, IL1RAPL2, KCTD1, MAN2A1, MYO1B, MYRFL, NCALD, NDST3, NKAIN2, PCDH18, PCSK2, PLA2R1, PLXDC2, PRKCA, PRKD1, RAB3IP, RALYL, RYR1, SAMD5, SASH1, SLC44A5, SLIT2, SPATS2L, ST6GALNAC3, ST6GALNAC5, ST8SIA4, STXBP6, SUSD4, SVEP1, TRPC3, ZBTB7C
Column: 41421_2022_506_MOESM7_ESM.xlsx-Weighted_genes-Unnamed_17
Caption: similar cellular expression patterns in similar cell types were identified across species (Supplementary Fig. **S6**)  Supplementary Table S6

Genes (50): BRINP1, BTBD9, CDK14, CHSY3, CNTN5, CNTNAP2, CTNNA3, DGKI, DLGAP2, DOCK4, EPB41L3, EPHA6, FARP1, FCHSD2, FMNL2, FRMD5, FUT9, GABRA1, GPR158, LARGE1, LINGO2, LRRC4C, LRRTM3, MCTP1, MPDZ, MSI2, NR6A1, NTM, NYAP2, OPCML, PCDH9, PLCB1, PLCB4, PLCG2, PTPRD, RAB3C, RASGRF2, RBFOX1, RGS12, SETBP1, SH3GL2, SH3RF3, SLC6A1, SLCO3A1, SPAG16, TENM3, TMEM232, UNC5C, WWOX, ZBTB20
Column: 41421_2022_506_MOESM7_ESM.xlsx-Weighted_genes-Unnamed_18
Caption: similar cellular expression patterns in similar cell types were identified across species (Supplementary Fig. **S6**)  Supplementary Table S6

Genes (50): ASIC2, ASTN2, CACNA2D3, CDH4, CELF2, CPE, CRIM1, DAB1, DLG1, DMD, DSCAM, EPHA5, EPHA6, FAM110B, FMNL2, FOXN3, FRMPD4, FUT9, GAD1, KCNH7, KCTD8, LRRTM4, LUZP2, MCTP1, NKAIN2, NRG3, OPCML, PARD3, PCDH7, PCDH9, PDE3B, PEX5L, PIP5K1B, PLCB4, PLCG2, RBFOX1, RNF150, RORA, SDK2, SETBP1, SNTG1, SPOCK1, SYNPR, TENM4, THRB, TMEFF2, TMEM132D, TNIK, UPP2, VAT1L
Column: 41421_2022_506_MOESM7_ESM.xlsx-Weighted_genes-Unnamed_19
Caption: similar cellular expression patterns in similar cell types were identified across species (Supplementary Fig. **S6**)  Supplementary Table S6

Genes (50): AGAP1, AK5, ATP2B1, BTBD9, CAMKMT, CCNH, CHL1, CNTNAP2, DGKI, DLGAP2, DMD, DPH6, DTNA, EML5, EML6, EPHB1, ESRRG, EXT1, FHIT, FLRT2, FRMPD4, GABRA2, GALNT17, GALNT18, GRK3, GUCY1A2, KCNIP4, KCNQ5, LARGE1, LRFN5, NAALADL2, NCAM2, NEGR1, NKAIN3, NRG1, NYAP2, PACRG, PARD3, PCDH7, RNF150, SGCZ, SLC24A3, SLCO3A1, SORCS2, SUMF1, TCF12, TIAM1, TMEFF2, UPP2, ZBTB20
Column: 41421_2022_506_MOESM7_ESM.xlsx-Weighted_genes-Unnamed_20
Caption: similar cellular expression patterns in similar cell types were identified across species (Supplementary Fig. **S6**)  Supplementary Table S6

Genes (50): ARHGAP24, ASIC2, BRINP3, CACHD1, CEP112, CNTN3, COL25A1, CPNE4, DACH1, DLC1, DSCAM, ELAVL2, ELAVL4, EPB41, FHIT, FIGN, GLIS3, GNAS, HS6ST3, HTR2C, INPP4B, KCNT2, KLHL1, MAGI3, MMP16, MPPED2, MSI2, MYRIP, NHS, NOS1AP, PCDH15, PCED1B, PDE4B, PDZRN4, PLA2R1, PLCB4, PTPRD, RALYL, RANBP17, RIT2, ROBO2, RUNX1T1, SAMD3, SEMA3A, SRRM4, STAC, STXBP6, TMEM65, TSHZ2, VWC2L
Column: 41421_2022_506_MOESM7_ESM.xlsx-Weighted_genes-Unnamed_21
Caption: similar cellular expression patterns in similar cell types were identified across species (Supplementary Fig. **S6**)  Supplementary Table S6

Genes (50): ARL15, ATP2B1, ATRNL1, BRINP1, CALN1, CAMK1D, CDH18, CHST11, CHSY3, CNTN5, CSMD2, DPYD, EML5, ENOX1, EPB41L2, EPHA4, FAM110B, FAT3, FMNL2, FOCAD, FUT9, GALNTL6, GNAL, INPP4B, LMO7, MCTP1, NELL2, NPAS3, OLFM3, OSBPL6, PARD3, PCDH9, PLCB1, PTPRM, PTPRO, RARB, RCAN2, RNF150, RORA, RYR2, SGK1, SLIT3, SPAG16, SPOCK3, SUSD4, TENM3, TIAM1, TMEM232, TMTC1, TRIM9
Column: 41421_2022_506_MOESM7_ESM.xlsx-Weighted_genes-Unnamed_22
Caption: similar cellular expression patterns in similar cell types were identified across species (Supplementary Fig. **S6**)  Supplementary Table S6

Genes (50): ARAP2, CDH20, CHD7, COBL, CREB5, CTNNA3, DLC1, DOCK10, DOCK5, DPYD, EDIL3, ELMO1, ENPP2, FBXL7, FHIT, FRMD4B, FRMD5, GAB1, GRM3, KANK1, KCNH8, KLHL32, MAN2A1, MBNL2, NCAM2, NCKAP5, NFIA, NTM, PCSK6, PDE1C, PDE4B, PEX5L, PIEZO2, PLCL1, PTPRD, PTPRK, RAPGEF5, SEMA6A, SGK1, SH3D19, SLC24A2, SLC9A9, SPOCK1, ST18, SVEP1, SYNJ2, TCF4, UNC5C, ZBTB20, ZEB2
Column: 41421_2022_506_MOESM7_ESM.xlsx-Weighted_genes-Unnamed_23
Caption: similar cellular expression patterns in similar cell types were identified across species (Supplementary Fig. **S6**)  Supplementary Table S6

Genes (50): ADAM23, ARL15, CAMK1D, CHL1, CNTNAP2, CSMD1, DCC, DOCK4, DPP6, DPYD, EFNA5, ENOX1, FMN1, FMNL2, GABRB2, GALNTL6, GNAL, GRID2, HTR2C, INPP4B, KCNH7, KCNIP4, KHDRBS2, KIRREL3, KLHL32, LRP1B, LRRC4C, LRRTM3, LRRTM4, MTUS2, NEGR1, NRG3, NTM, PCDH9, PDE10A, PDE1A, PDE4D, PTPRD, PTPRM, PTPRT, RBFOX1, RCAN2, RORA, SH3RF3, SLC35F1, SNTG1, SPHKAP, TENM2, TMEM132C, TRPM3
Column: 41421_2022_506_MOESM7_ESM.xlsx-Weighted_genes-Unnamed_24
Caption: similar cellular expression patterns in similar cell types were identified across species (Supplementary Fig. **S6**)  Supplementary Table S6

Genes (50): ADGRL2, ANO4, ATP2B1, BCL11A, CDH2, CNTN5, COBL, DAPK1, DLG1, DLGAP2, EFNA5, EPHA6, ESRRG, FHIT, FOCAD, FOXN3, FRMD5, GABRG3, GAD1, GARNL3, GUCY1A2, KCND2, KHDRBS2, LARGE1, LIMCH1, LRRC4C, LUZP2, MAGI3, MEF2C, MPDZ, NR3C2, NYAP2, PARD3, PDZD2, PKNOX2, PRKAG2, PTPRO, PTPRR, RGS12, RNF150, ROBO2, RORA, RYR2, SETBP1, SRRM4, TCF12, TMEFF2, TRIM9, USP25, ZDHHC14
Column: 41421_2022_506_MOESM7_ESM.xlsx-Weighted_genes-Unnamed_25
Caption: similar cellular expression patterns in similar cell types were identified across species (Supplementary Fig. **S6**)  Supplementary Table S6

Genes (50): ARNT2, ASIC2, CAMKMT, CDH4, CHSY3, CNTN4, CNTN5, DAB1, DLG1, DSCAM, EFNA5, FCHSD2, FLRT2, FMNL2, FOCAD, FOXN3, FRAS1, FRMD5, GABRA2, GAD2, GALNT13, GALNTL6, GRM7, HCN1, KCTD1, KCTD8, LIMCH1, LINGO2, LPP, LRFN5, NAALADL2, NR3C2, NRG1, NRG3, NTRK3, PAM, PDE4B, PHACTR1, PLCG2, PRKCB, PTPRR, RAB3C, RCAN2, RORA, SEMA6D, SORBS2, TBC1D4, TENM2, TENM4, UPP2
Column: 41421_2022_506_MOESM7_ESM.xlsx-Weighted_genes-Unnamed_26
Caption: similar cellular expression patterns in similar cell types were identified across species (Supplementary Fig. **S6**)  Supplementary Table S6

Genes (50): ARHGAP31, ASTN2, CACHD1, CDH20, CEP112, CHD7, CHST11, CTBP2, DGKG, DISC1, DOCK4, DOCK8, EPB41L2, ETV6, FHIT, FKBP5, FMN1, FMNL2, FOXN3, GAB1, GALNTL6, GLIS3, GREB1L, HIF3A, ITPR2, LDLRAD4, LPP, LRFN5, LRMDA, LRRC4C, MAML2, MAML3, NFIA, NKAIN3, NTM, PLD5, PPARG, PRKCA, PTPRZ1, RAD51B, RASSF8, SHISA6, SLC9A9, SOX5, SRGAP1, SYN3, TNR, VCAN, ZBTB20, ZFHX3
Column: 41421_2022_506_MOESM7_ESM.xlsx-Weighted_genes-Unnamed_27
Caption: similar cellular expression patterns in similar cell types were identified across species (Supplementary Fig. **S6**)  Supplementary Table S6

Paper: PMC9929086 (part 8 of 11)
